Paper: PMC12368773
Gene lists read by software from the paper's tables and supplementary files (Rummagene). Names were converted to human gene symbols, whatever the organism studied; row order is not kept.

Column: ddaf103.nxml-Table_1-Reference_and_Target_gene
Genes (50): ASGR2, ATF3, CALHM6, CD163, CD36, CDKN1A, CES1, CLEC12A, CRISPLD2, CTSS, CXCL10, CYP1B1, CYP27A1, EREG, FOS, GADD45B, IER2, IFI30, IFI44L, IFITM3, IL1B, KLF10, LILRA5, LYZ, MAFB, MARCO, MERTK, MYOF, NAIP, NFKBIA, NFKBIZ, NLRC4, NR4A1, NRG1, PFKFB3, PSAP, RHOB, RNF144B, RPH3A, SCO2, SGK1, SHTN1, SIGLEC1, SULT1A1, TCN2, TLR7, TMEM176A, TMEM176B, VNN1, WARS1
